Source: Rummagene, which extracts columns of genes from supplementary tables. Genes are given as human symbols even where the study used another organism, and not in the table's order.

Genes (135): LILRA1, AFG1L, CFAP298, GTPBP10, IRAK1, CGN, TRIM5, G6PD, RTCB, CKMT1B, SERPINB3, TNNT3, FSCN3, GET1, NUP188, GDF5, UGT1A7, VPS72, SPP2, CDH2, YWHAH, LILRB4, RFPL2, LENG1, LILRA3, URB1, NDUFA3, TP53BP1, FUNDC2, TCP10L, OPN1MW2, NCR2, GCC1, TUFT1, CDC42EP5, PGC, FGF1, ELL3, LILRB3, CKMT1A, MIGA2, DOLPP1, DDX43, INS-IGF2, GDF9, LILRA4, GAB3, SYT8, UGT1A6, THOC2, PSMG1, CACNG7, FBXO7, ATP5PO, LAIR1, C20orf173, SON, KIR2DL3, IL4, PLXNA3, OPN1MW, UGT1A10, MTO1, NTM, UGT1A8, EEF1A1, GART, TFPT, RPS9, WDR76, EIF6, PIP5K1A, SYNJ1, IGF2, UGT1A4, LILRA5, KIR2DL4, TRIM22, TARM1, SERPINB8, PRPF31, PYGM, MAP1A, SLC5A4, SLC5A1, SERPINB11, EPCIP, SERPINB4, PPIP5K1, L1CAM, TRPM8, MMP26, LILRA6, CPNE1, SERF2, PSMD4, AVPR2, LILRB5, SERPINB2, RFPL3, TIMP3, BPIFC, SELENBP1, TRIM6, LENG8, GMPPA, OPN1LW, OR51B5, KIR3DL1, DDX18, SPEG, CFAP69, SERPINB7, C22orf42, UQCC1, ZNF687, OSCAR, UGT1A5, RBM12, ERGIC3, RFX5, LCA5L, UGT1A9, F10, UGT1A3, SERINC4, CATSPER2, TRIM34, CEP250, HOXA1, KHDC1, MPG, MFAP1, STRC, VSTM1
Column: mmc2.xlsx-A_DroshaHelaNew_Anal3_1_gene-gene_symbol
Caption: transcripts (TxEnd), other gene body, or intergenic regions (Figure 1A; full gene list in **Table S1**)  Table S1. Drosha ChIP-on-Chip Analysis, Related to Figure 1A

Genes (150): ZFP36L2, CEP170, TIGD4, HIPK2, THNSL1, RANBP10, TUBG1, STKLD1, ATP7B, SNU13, GTF2H3, TNFRSF12A, NLN, BMP8A, SLC39A9, H2BC1, PIGX, SF3A1, ACADVL, SWI5, C12orf60, BRF1, FGFR1OP2, KANSL1, OPRL1, HDAC4, HAGHL, RPL12, FADS1, NCAPG, SWT1, NSA2, USP37, ATP5PF, NDUFB3, RNF113A, RHCE, C4orf46, RAG2, CUTC, LZIC, ATAD2B, LRRC42, NFKBIB, TMEM127, DDX31, PNO1, REEP5, NAA15, CCDC92, SLC67A2, RGS19, PKP4, PDE6D, CSTF1, LCA5L, TIMM17B, CIRSR, SPIRE1, RAX2, HSCB, COL4A1, RNF214, CEP76, COX4I1, TERF2IP, ZFYVE28, FRS3, PRKAR1B, MRPS34, UBFD1, TRIAP1, SERTAD4, EWSR1, CPSF7, LMF2, TMEM200A, RNF170, ARHGAP1, CPSF4, ATG9A, NAA50, SHARPIN, CEPT1, SLC31A1, LNP1, FBXO24, CAPS2, ARVCF, DAP3, HPS4, ACO2, RNF121, NUS1, UBXN2A, MKKS, HMGXB3, LRRC51, ACOT11, ALYREF, CHP1, CDS2, GABPA, SMIM7, NUP188, RHBG, MED12L, SRSF2, HYCC2, DYNLL1, STAG3, TRAPPC1, SPEN, COPS2, PUSL1, ZZEF1, C9orf85, TRMT6, MBTD1, WDR37, DEDD2, DEAF1, UQCC3, TBCD, CENPX, GLYR1, WDR62, DYNLT4, UMODL1, EMC10, KCNG3, GSK3A, ACTR1A, MMUT, KYAT1, HTRA2, CENPN, COL18A1, RANBP1, FHOD1, KIF20A, RAB36, HAUS2, BAIAP2, ZNF830, ZNF785, NDUFAF2, SDHAF2, LRRC14, ITGAE
Column: mmc3.xls-ANTISENSE-GENE_ID
Caption: 2012 and 196 DGCR8 clusters, corresponding to 174 genes, in antisense orientation (Figure 2C; **Table S2**)  Table S2. DGCR8 HITS-CLIP Data, Related to Figures 2B and 2C

Genes (150): ZNF688, SNU13, PDE6D, BAIAP2, ATP5PF, ARHGAP1, OPRL1, ATAD2B, NUP188, REEP5, LRRC42, HIPK2, CDS2, ATP7B, SLC67A2, RANBP1, FRS3, FHOD1, LRRC14, CEP76, GTF2H3, TIMM17B, TRIAP1, DYNLT4, KCNG3, KANSL1, CAPS2, RPL12, ATG9A, GSK3A, HAGHL, NAA50, LMF2, MRPS34, SDHAF2, COX4I1, HAUS2, CRIPTO, TUBG1, MED12L, SERTAD4, ZFYVE28, TBCD, SLC39A9, RNF113A, MKKS, C4orf46, H4C1, ACADVL, NUS1, FGFR1OP2, MBTD1, SPEN, H2BC1, TRMT6, CCDC92, BRF1, RAB36, SWI5, ACOT11, SPIRE1, ACTR1A, PRKAR1B, HSCB, EMC10, UBFD1, HMGXB3, USP37, DAP3, TIGD4, RAG2, MRPL46, CENPN, DYNLL1, PRKDC, ZFP36L2, STAG3, BMP8A, HYCC2, KYAT1, RNF170, RHCE, NAA15, RNF214, CSTF1, PNO1, UBXN2A, SRSF2, CEPT1, ACO2, SF3A1, MMUT, HDAC4, ZZEF1, RHBG, NLN, HTRA2, RGS19, KIF20A, PIGX, UMODL1, PUSL1, ZNF830, WDR37, HPS4, ALYREF, LCA5L, NDUFAF2, EWSR1, TERF2IP, ANKRD34A, LNP1, STKLD1, UQCC3, CUTC, CEP170, TMEM127, NSA2, DEDD2, DEAF1, SWT1, SMIM7, SLC31A1, SHARPIN, WDR62, LRTOMT, COL18A1, LZIC, NFKBIB, RNF121, GABPA, THNSL1, FADS1, RAX2, ARVCF, C12orf60, FBXO24, TMEM200A, COL4A1, ITGAE, CPSF4, DDX31, BACC1, H2AC8, TNFRSF12A, TRAPPC1, NDUFB3, C9orf85, RANBP10, COPS2
Column: mmc3.xls-ANTISENSE-GENE_NAME
Caption: 2012 and 196 DGCR8 clusters, corresponding to 174 genes, in antisense orientation (Figure 2C; **Table S2**)  Table S2. DGCR8 HITS-CLIP Data, Related to Figures 2B and 2C

Paper: PMC3898267
